Source: Rummagene, which extracts columns of genes from supplementary tables. Genes are given as human symbols even where the study used another organism, and not in the table's order.

Genes (89): USP48, TAF1D, USP7, PARP11, USP8, USP15, USP6, OTUD6A, USP38, USP4, ZRANB1, USPL1, STAMBP, OTUD6B, USP12, OTUB2, OTUD7B, USP33, USP37, UCHL5, STAMBPL1, USP22, USP11, BRCC3, USP40, JOSD1, ATXN3, USP31, USP51, PRPF8, USP1, USP25, USP26, USP42, USP2, USP45, PAN2, UCHL1, BRAP, TNFAIP3, USP36, USP16, SENP6, USP24, USP3, USP35, USP5, USP18, SENP5, USP43, CYLD, BAP1, USP21, USP29, USP19, USP44, OTUD5, OTUD4, USP13, UCHL3, USP32, USP14, USP54, COPS6, USP9X, USP50, USP9Y, USP30, USP49, PSMD7, COPS5, SENP2, EIF3F, SENP3, OTUD7A, VCPIP1, USP17L2, PSMD14, USP47, OTUB1, USP46, USP20, USP28, USP39, USP10, SENP1, USP53, USP34, EIF3H
Column: 41467_2021_21715_MOESM3_ESM.xlsx-DUBs_screen-Supplementary_Data_1_Results_of_DUB_shRNA_screen
Caption: Supplementary Data 1

Paper: PMC7910580
